Paper: PMC6964919
Source: Rummagene, which extracts columns of genes from supplementary tables. Genes are given as human symbols even where the study used another organism, and not in the table's order.

Column: ppat.1008250.s014.xlsx-Human_SG_interactome-Markmiller_et_at
Caption: but all using G3BP1 as bait. We defined this list as “SG cross-core proteins” (**S4 Table**)  List of G3BP1 interactome identified from three independent studies.Interactomes: (i) from Ji-Youn et al. the list of 501 proteins was obtained applying an arbitrary cut-off of ≥ 1 Log2 fold change between the (counts in the purification divided by counts in the controls); from Jain et al the list of 317 proteins was selected considering ≥2 fold change spectral counts of stressed over not stressed cells; (iii) from Markmiller et al 123 proteins were identified in HEK293 cells from Log2 H/L ratio.(XLSX)  Click here for additional data file
Genes (326): RPL27A, TPM2, DCAKD, HP1BP3, SAR1B, KRI1, PFDN1, G3BP2, RRP15, NDUFA3, FRYL, MCAT, POLD2, PRKDC, PLEKHG6, FAM50B, RBM4, RPL14, WDR36, PZP, RPL6, KRT5, UTP18, AKR1B15, KRR1, MOV10, TELO2, NUP153, DKC1, GTPBP4, SIRT6, RRP9, YTHDC2, PLAA, IK, SCAF1, NOC3L, MBD1, BOP1, RPF2, PBX2, UTP6, IRAG2, AP2M1, SRGAP2, HSPBP1, SEC61A2, COX15, COX7A2L, AKR7A3, NDUFS4, RHOC, TUBA4A, RBM28, NOP58, RBM14, RRP1B, NOL11, ATP5MGL, TUBB4A, CDK4, RRS1, KIF23, VPS25, STAU2, PBDC1, GPR20, SMARCA2, RPL4, TSLIG3A, MINK1, VAPB, GYS1, PPP2R5C, R3HDM2, SEPTIN8, KIF1C, OGA, HECTD3, EIF2AK2, SMU1, DDX27, ARHGEF7, SRP19, GNL3, TMCO1, YY2, RALA, DDX47, YRDC, PCCB, SUPT5H, SEPTIN6, ANKHD1-EIF4EBP3, METAP2, ADK, BRAP, NDUFA7, TPT1, PELO, MICU2, ASF1B, DNTTIP2, NXF1, NDUFA9, NUP214, RBM22, MSI2, STAU1, NDC1, MTMR6, H3-5, DNM3, MRPS25, KLHL14, USP10, CLYBL, FCRL3, RCOR1, NOP2, GPX4, NME1-NME2, CALML3, TRAPPC3, ANKHD1, STRBP, RRAGC, ALB, AGFG1, POM121C, MACROH2A1, RRP1, STK24, RPLP2, FOXD3, FTSJ3, UNC45A, MFN1, PABPC1L, RPL35A, USP22, CENPV, KNOP1, NOP53, SRP68, SNAP91, CSNK1A1L, PHF6, NUFIP2, KIF1B, TUBB2A, PNPO, MYBBP1A, PAK1IP1, RPL21, TUBB3, TNPO2, AGAP3, KRT6C, RPP25L, ATAD3B, DDX10, KRT79, TRMT6, NEK7, THOC6, DDX24, POLD1, MSI1, RPL3L, RPL10, EIF2A, TRIM25, HSPB1, RSL1D1, H2AX, ZNF598, TEX10, CAPRIN1, RAB5A, STAT3, P4HA2, PUM3, CDC25C, LSM12, PCMT1, HACD3, GEMIN4, STEEP1, PRIM1, GTF2B, MPG, NAT10, IGF2BP1, RALB, STAM, ILF3, NIP7, FXR1, DHX30, RDH13, HNRNPH2, DDX50, SRPK1, RPL15, RPS8, GCN1, RPL18, MYEF2, KPNA4, KRT77, ATP5PB, CLCA2, MRPS34, TOP2B, BRIX1, PINX1, KIF7, LYAR, RAB5B, WDR12, RPL7L1, RRAGD, TRIP12, SRPK2, RPS26, ZNF326, RIOX1, RPL7, DHX9, C5, ACSL4, ALDH16A1, BTF3L4, NUP133, EIF2B4, HEATR1, AP2S1, H2AC1, BID, NUDT16L1, PBX1, SMAP2, DBT, RCOR3, MRPS14, ILKAP, CHAMP1, LAS1L, KIF3A, INTS13, ZNF780A, ELAVL2, DDX54, KIF4B, NCOA6, RPL13A, PLK1, YTHDF3, RPL8, HMX3, RPL3, OSBP2, RPL18A, PDCD11, POM121, UTP14A, HNRNPM, DCLK1, NCDN, KIAA1671, NOP56, PRKAG2, DDX18, CPNE5, KIF1A, DDX56, CIAO3, DNAJC9, PURA, HACL1, NACA2, AP3D1, QPCT, TOMM20, AURKB, RPS6, KCTD9, TTC24, TOP2A, ACOT8, CPNE9, OSBPL10, RPL24, FCSK, HACL2, RPL29, LARP7, PDCD4, ARHGAP32, RPL7A, MRPS15, PRDM11, OSBPL2, ZFYVE16, GLYR1, EBNA1BP2, CEBPZ, ZFP42, CLPP, AP1M1, SLC12A2, PUM1, GSTM3, FMR1, LRP1, VIRMA, DOHH, RRP7A, DCUN1D5, PPOX, CCDC86, TSR2, NIFK, STAT1, ACTL6B

Column: ppat.1008250.s014.xlsx-Human_SG_interactome-Jain_et_a
Genes (315): MCM4, CIP2A, KPNA1, USP5, ALDH18A1, PURB, SRSF3, RFC3, SNTB2, FXR2, STAT1, YBX3, FHL1, STAU2, ANP32E, ZC3H7B, PHLDB2, PRRC2C, YES1, TRIM56, CARHSP1, LARP4, TUBA1C, DYNLL2, TCEA1, YARS1, DCTN1, CBFB, DDX6, SEC24C, S100A7A, SUN1, TRIM25, NOP58, SRI, TCP1, DTX3L, USP10, CORO1B, ACTR1B, EIF3L, PRRC2A, CBX1, FAM120A, PABPC4, CCDC9B, ZC3H7A, KPNA6, SORBS1, YWHAB, SAFB2, DPYSL2, PSMD2, PYCR1, FBL, LSM3, TIA1, SUGP2, METAP1, PRMT5, PFDN4, HMGN1, SMC4, DHX30, BRAT1, KPNB1, POLR2B, HMGB3, ATAD2, CENPB, HNRNPAB, SPECC1L, BANF1, CAPRIN1, H1-0, ACTR1A, PKP2, ADAR, TNPO2, STRAP, SRRT, EIF4G2, ZC3HAV1, FNDC3B, HSPA4, VASP, PAWR, MEX3A, EIF3I, SPATS2L, MACF1, HELZ2, CAPZA2, NUDC, DNAJA1, CDK1, STIP1, ZC3H14, G3BP2, CPSF7, PELO, RGPD3, IGF2BP2, UPF1, MAGED2, STAU1, ZNF638, IK, EIF2A, PPME1, CTTNBP2NL, MAP4K4, H1-10, NTMT1, IPO7, SMARCA1, PTGES3, EIF3J, ATP5F1A, EIF2S2, MCM5, NUP205, PALLD, DDX50, NUFIP2, LEMD3, YTHDF2, UBAP2L, CNN3, RNH1, EIF3B, MOV10, DKC1, NOSIP, TUFM, DSTN, PTBP3, LPP, ACTBL2, AGO2, VCP, PRDX6, FTSJ3, CTNNA2, EIF3G, H2AZ2, PRMT1, EIF4H, DDX3X, TUBB8, RACGAP1, MTHFD1, CSDE1, ATXN2, LSM14A, RAD21, HNRNPA3, NEXN, TARDBP, TRIM21, CSE1L, CCT3, YWHAQ, RCC1, RBMS2, TSLIG3A, PAK4, G3BP1, MFAP1, CPSF3, PUM2, RBFOX1, ELAVL2, YTHDF1, UBAP2, DDX47, CAP1, FMR1, HSPA9, EIF3H, EIF3M, MYO6, CCT6A, PUM1, SRSF4, LARP1, EDC4, EIF4G1, TRIP6, RNF214, TIAL1, DPYSL3, ITGB1, MKI67, MSI2, FSCN1, FXR1, CELF1, TUBA3C, DSP, RANBP1, TXN, EIF3D, PDS5B, TNRC6B, EIF4B, HELZ, CDC73, HMGA1, CSTF1, S100A9, CNOT12, MSH6, RCC2, ATAD3A, PURA, PGAM5, TPM1, SNRPF, UBA1, PRKRA, HSPD1, RTRAF, MAGED1, RTCB, KHDRBS3, PPP1R18, ANXA7, RSL1D1, PPP2R1A, ANXA6, DAZAP1, CALML5, SMU1, PDCD6IP, MAPRE1, NSUN2, EIF4A1, APEX1, PCNA, KIF23, PPP1R10, HNRNPH2, DCD, ELAVL1, PDLIM1, SIPA1L1, LUZP1, BAG3, CPSF6, LMNA, FUBP3, HSP90AA1, MAGEA4, IGF2BP1, LUC7L, TPM2, HNRNPUL1, EIF3A, CRYAB, RAB1A, RFC4, ATXN2L, CHCHD3, DDX21, SYNCRIP, ARPC1B, CIT, U2AF1, RBBP4, EIF3F, NUP98, DST, GFPT1, MAP4, TUBA4A, CLIC4, LSM14B, LBR, EPPK1, RBM12B, PFN2, DNAJC8, RBM26, TNPO1, SFN, EIF3K, MAGOHB, TMOD3, DDX19A, RBMS1, CTNND1, KANK2, TOMM34, CWC22, CDC5L, TUBB3, YTHDF3, CHORDC1, CFL1, KPNA2, GNB2, ETF1, CNOT1, ANXA1, EIF3E, YWHAH, IGF2BP3, SYCP3, PDLIM4, PDLIM5, MCM7, DDX1, PRDX1, FLNB

Column: ppat.1008250.s014.xlsx-Human_SG_interactome-Youn_et_at
Genes (123): TNPO1, TIAL1, G3BP2, MAPRE2, CIRBP, EIF3C, GLRX3, CSTB, LASP1, FXR2, IGF2BP2, UBAP2, SEC24C, PURA, HELZ, SRI, PABPC1, PABPC4, CSDE1, PEF1, THRAP3, FUS, EIF3G, DDX1, FUBP3, EIF3A, YTHDF3, UPF3B, EIF4H, OSBPL9, UBAP2L, STAU1, PGP, LIN28B, KHSRP, KPNA1, RBM38, EIF3E, HNRNPA2B1, TIA1, MSI1, LIG3, PCBP2, HNRNPH1, UPF1, RBM3, GSPT1, APOBEC3C, FMR1, TRIM25, PPP2R1B, MAGED1, SRSF1, FXR1, ANXA7, EIF4A1, RTCB, ASCC1, PRRC2A, PRRC2C, HNRNPAB, ZC3HAV1, CELF1, PCBP1, YBX1, MSI2, HNRNPA3, MAPK1IP1L, DHX36, RBM4, HSPB1, CAPRIN1, TAF15, GRSF1, KPNA3, RBMS1, EIF3H, EIF4G1, ATXN2L, SYNCRIP, DAZAP1, DYNLL1, XRN1, LSM12, YTHDF1, PDIA3, HNRNPF, EIF4A2, NUFIP2, OTUD4, ANXA11, PTBP1, PUM2, LARP4B, ATXN2, YTHDF2, YBX3, SRSF9, DDX3X, ELAVL1, EIF4B, G3BP1, LARP4, BCLAF1, PRRC2B, HDLBP, PUM1, RBMS2, FUBP1, TSLIG3A, EIF3J, FAM120A, EIF3L, PTBP3, HNRNPDL, HNRNPH3, IGF2BP3, DSP, IGF2BP1, USP10, RTRAF, P4HB, STRAP

Column: ppat.1008250.s012.xlsx-VENN_DIAGRAM_Fig_S3A-Between_Jain_et_at_and_BV2_ARS
Caption: (Jain et al, [15]) G3BP1 interactor proteins significantly overlap between SG preparations (S7 Fig; **S2 Table**)  List of proteins used to plot the Venn diagram in S3 Fig and for S4 Fig.(XLSX)  Click here for additional data file
Genes (66): PTBP3, SNTB2, LMNA, UBAP2L, CSE1L, HSPA9, AGO2, ATXN2L, LEMD3, RFC4, PDS5B, G3BP1, USP5, LSM14A, RANBP1, ANXA6, FAM120A, CTNND1, LARP1, DDX47, BRAT1, UBAP2, FUBP3, TPM1, PRDX6, CWC22, ATXN2, CDC73, PDLIM5, FTSJ3, TRIM25, FMR1, DDX1, HELZ2, MKI67, PPP2R1A, DNAJC8, PRRC2A, TIAL1, DPYSL2, METAP1, UBA1, ACTR1B, BANF1, NUFIP2, VCP, MCM4, SRI, CHORDC1, FXR1, PRRC2C, DKC1, ZC3HAV1, KIF23, MAP4, CTTNBP2NL, CAPRIN1, YTHDF1, PRKRA, CNOT1, MAPRE1, SRRT, EIF2A, NOSIP, G3BP2, CDC5L

Column: ppat.1008250.s012.xlsx-VENN_DIAGRAM_Fig_S3A-Elements_only_in_Jain_et_at
Genes (249): ACTR1A, PELO, EIF4A1, DDX19A, PAWR, RBMS1, KANK2, YARS1, PALLD, CHCHD3, H1-10, CARHSP1, ZC3H14, NSUN2, HSP90AA1, RNF214, PRDX1, NTMT1, PGAM5, STRAP, LBR, IPO7, FSCN1, CBFB, MAGOHB, EIF3J, EIF3I, CDK1, CTNNA2, IGF2BP3, UPF1, TUBB8, ANP32E, EIF4H, ATAD3A, CAP1, MAGEA4, CRYAB, PUM2, CCT3, PRMT1, MEX3A, TUBA3C, YES1, ELAVL1, IK, RBFOX1, PDLIM1, PHLDB2, YWHAH, MAGED1, RBM12B, DSP, NOP58, GFPT1, KPNA1, MSI2, MTHFD1, RBM26, EIF3L, SYNCRIP, HMGN1, TNRC6B, STAT1, YWHAQ, DHX30, EPPK1, ATAD2, TSLIG3A, HMGA1, EIF3A, TOMM34, EDC4, ADAR, TRIM21, SFN, ARPC1B, LSM3, CPSF6, MSH6, EIF4B, H1-0, ACTBL2, CAPZA2, SPATS2L, PURB, S100A9, SYCP3, TUBA4A, CFL1, PABPC4, KPNA2, RNH1, FNDC3B, TCEA1, TIA1, SNRPF, LUC7L, PPP1R18, PAK4, CELF1, EIF3H, CNOT12, FLNB, MAP4K4, SAFB2, MFAP1, DPYSL3, PYCR1, APEX1, CLIC4, SMU1, IGF2BP2, CIT, PFDN4, FHL1, SPECC1L, HELZ, RACGAP1, CIP2A, CPSF7, DCD, ANXA1, PKP2, S100A7A, POLR2B, SMARCA1, DTX3L, SUGP2, YBX3, PSMD2, ALDH18A1, NUDC, CSTF1, DCTN1, YTHDF3, PUM1, PDCD6IP, DSTN, SUN1, TUBB3, NUP205, STAU2, CCDC9B, MOV10, PRMT5, EIF3F, FXR2, MCM7, PDLIM4, USP10, MYO6, RSL1D1, DDX50, ANXA7, DST, TPM2, RTRAF, PPP1R10, IGF2BP1, EIF3M, FBL, RAD21, CPSF3, STAU1, DNAJA1, ELAVL2, RBBP4, KHDRBS3, CSDE1, EIF4G1, PFN2, ZC3H7B, LARP4, TXN, LSM14B, RAB1A, RBMS2, ITGB1, PURA, HNRNPH2, U2AF1, DDX3X, STIP1, CALML5, HNRNPUL1, SEC24C, EIF3G, BAG3, SRSF4, RTCB, SORBS1, TMOD3, RCC1, TRIP6, RFC3, EIF3E, ETF1, CORO1B, EIF3K, CCT6A, LUZP1, EIF3D, YWHAB, TRIM56, KPNB1, DDX21, TNPO1, SMC4, ZNF638, DAZAP1, TUBA1C, CENPB, SRSF3, YTHDF2, EIF4G2, CBX1, HSPD1, PTGES3, RCC2, CNN3, GNB2, H2AZ2, HNRNPAB, MACF1, LPP, PPME1, TNPO2, DDX6, NUP98, NEXN, TARDBP, PCNA, DYNLL2, HNRNPA3, ATP5F1A, EIF3B, MCM5, TUFM, KPNA6, SIPA1L1, RGPD3, TCP1, HSPA4, EIF2S2, MAGED2, ZC3H7A, HMGB3, VASP

Column: ppat.1008250.s012.xlsx-VENN_DIAGRAM_Fig_S3A-Elements_only_in_BV2_ARS
Genes (706): KIF5B, ERLIN1, SF3A3, MCMBP, SMAD2, WAPL, QDPR, PEX14, RPL32, RAB3GAP1, CLIP2, NCF4, EXOC4, MAVS, EIF5, ATP6V1E1, DDX27, RPS15, GSTO1, CPSF1, ATP13A1, NUP214, TRMT6, ZFYVE26, GYS1, HSPBP1, NOB1, CHD1L, DAB2, STAM2, ANLN, APOOL, RABEP1, CUX1, USP15, DHX38, SRSF6, ROCK2, DIDO1, MMS19, DNAJB12, TRMT1, UTP3, MYADM, AMPD2, BRCC3, TMPO, DNAJC2, NAP1L4, SFPQ, NELFB, DDX51, STING1, ARHGEF6, PDCD5, ALYREF, MRPL1, SF1, SAE1, EPS15, SMC1A, SMG9, PIK3AP1, CARM1, TXLNA, PDXDC1, EDF1, NAPG, NUBP1, YTHDC1, MAX, ISYNA1, NEMF, ERP29, TRIM28, CAMK1, FRYL, CIAO2B, TMCO1, FKBP3, PRPF40A, RANBP3, PPP1R7, TPM3, KDM1A, LARP7, AP3D1, ZC3H18, INTS4, NVL, TCERG1, BAG2, TNPO3, EPS8, ARHGAP17, SPTBN4, PPP1R8, CISD2, ABRAXAS2, WASF2, TES, NASP, EPS15L1, VRK2, DIS3, SCRIB, CWC15, PDIA3, COMMD2, PGLS, RUFY1, FUS, UTP14C, PSMG1, RAVER1, SQSTM1, RASA4B, MYO18A, EIF2B1, GSPT1, PWP1, DENR, GLRX3, DIAPH1, CRKL, ELP3, PARP9, IRF2BP2, CRLF3, FARSA, APBB1IP, WIZ, AHCTF1, PPM1G, SLC16A3, CANX, ELAC2, HUWE1, KRT71, VPS13C, NFKB1, GLS, SUN2, GDI1, EEA1, RSAD2, SNX18, SPEG, SRPRA, SBNO1, EIF2B3, NUP37, USP19, AACS, ITGA5, FTL, MYO5A, TSLIG3B, PDE4DIP, ALOX5AP, UNC119, VWA8, PFAS, DUT, TRADD, NIPBL, KHSRP, CAB39, NHP2, COG7, CASP1, YLPM1, COPG1, PPFIA1, BRD2, ERBIN, ATL3, RBM17, RTN4, FAF2, NCAPH, GCN1, HYOU1, PAF1, MAPRE2, PSME1, POGZ, MARK2, WDHD1, TUBB2A, TMEM214, ADH5, ABCF3, QKI, PPAN, KIF4B, AGL, PAK2, FBLIM1, CCDC88A, SEC61A2, SART1, ABCB1, KRT13, UBXN1, HCLS1, ALDOC, TFRC, HECTD1, RAD50, STEAP3, DNAJB11, CPEB4, POLR1C, BAK1, SNX6, MORC3, MYO5B, CWF19L1, TLN2, FNBP1, HGS, PPP1R9B, ARHGAP30, MYO1G, UBE3A, WDR81, ESYT2, PDAP1, SMARCC2, KLC4, IMPDH1, SMYD5, NAPB, ZPR1, XPO4, RAB31, NUP93, BYSL, UBE2I, RPAP3, BIN2, DGKZ, SRGAP2, CYRIB, CCAR1, HERC4, TTLL12, CLIP1, FAM91A1, KRT17, LARP4B, THRAP3, SMPD4, RAB18, RPL7L1, PDE12, TBL1XR1, KRT5, SNRNP70, KRT1, PPM1B, SIN3A, DMXL1, CSTB, CCAR2, SNAP47, ARFIP1, MDN1, AP2A2, CDV3, LONP1, STXBP2, NISCH, PMVK, GAPVD1, CYC1, SKAP2, EHD3, GPATCH4, HADH, GPT, ANXA4, FYTTD1, FIP1L1, NONO, NAA15, KHDRBS1, ATP1A3, TUBB2B, LIG1, PMPCA, ARFGAP2, DOHH, AKAP8, FAM50A, TBC1D4, DAP3, NUP85, EXOSC2, NT5C2, CDS2, H1-2, ESYT1, NOL8, DNTTIP2, CHMP2A, RPRD1B, ETFB, MMUT, ATP1B3, CHAF1A, AKAP10, FAR1, NUP50, RIOX2, NUDCD1, EIF4E2, STRN, DNAJC9, EVPLL, GOLGA5, RGPD4, RRP8, PDS5A, METAP2, LAT2, PNP, HMGCL, SEC16A, MYH10, PNKP, CEP290, SEC23A, SNAP23, IFIT2, NPEPPS, ARHGEF1, SUPT5H, PPP4R1, WAS, OPA1, CEP55, NHERF1, RMDN3, GOLGA6L10, COMT, SLC25A1, ITGB2, GRSF1, RRS1, USP4, GAK, CD2AP, LGALS9C, IMMT, MAN2A1, CTC1, LAP3, YME1L1, FKBP15, SERBP1, RPL19, RPL13, SETD3, THOC5, LMNB2, POLR2C, PAPOLB, GCLM, ECHS1, DEK, CDKN2AIP, GFM1, THOP1, INPPL1, PTPRC, POM121C, SAMM50, RENBP, TWF1, DHX16, ACOD1, MOCS3, USP47, ABI1, UBTF, KTN1, KIFC1, DDX46, RABGAP1, CSTF2, ARHGEF10L, EIF4E, RAB3GAP2, CHD3, GOLGA3, VPS52, SNW1, KEAP1, NCKAP1, DLD, HP1BP3, ARL8A, ACIN1, OTUD4, SRRM2, VPS16, BAZ1B, ROCK1, SMARCC1, PDLIM2, BCL2L2-PABPN1, TNS3, GBP6, FMNL3, MRPS2, PFKL, FYB1, RAP1B, RBM19, NDC1, AURKA, KRT6A, NUB1, SSU72, LRRFIP1, ATIC, GTPBP1, KRT76, PAPOLA, WNK1, PRPS2, UBE2V1, CEP170, FABP5, STX4, NAA50, RAC1, CBX3, INTS3, ERLIN2, KLC2, BRIX1, RPS19BP1, TAF6L, KIF13B, IARS2, MVP, ELOC, PDHX, UMPS, DDI2, GLG1, MAD1L1, COG6, MRPL23, VCL, ATP6V1G1, TSR1, EWSR1, DIP2B, CRNKL1, AIP, USO1, TRIM32, CIAO1, BICD2, NMD3, TRA2B, EIF1, CCDC22, HDGF, KIF11, SNX3, RPS6KA1, NMT2, IGBP1, COLGALT1, SLC25A12, MIF, AHNAK, SRPK1, PTPN23, PLEKHO2, UTP20, NEK9, SRRM1, H1-4, EIF2D, GRK2, ZC3HC1, RNF20, MTSS1, SWAP70, PPP4R2, REXO4, MBNL1, CCDC9, POLR2A, ATRX, ANKRD17, CTAGE6, ATP1A1, CKAP4, ARMC6, JUP, PSTPIP1, ATP2B1, MIA3, CFDP1, UPF2, FBXO3, MRPS5, CSNK2A3, IKBKG, UBA2, ATG5, TRIP11, HELLS, ARID1A, NPLOC4, CTPS2, INCENP, AHNAK2, CBX5, NMT1, STX8, ELP2, AGPS, RNPEP, AP1M1, EMC7, BTK, CHERP, RRBP1, CCDC93, HEXIM1, UTP15, ANKHD1-EIF4EBP3, TWF2, POLD1, DHX29, RPL4, SLC1A5, OSBPL8, KIF2A, MTA3, POLR1B, NUP153, LRRC47, RRP9, DNAJB1, CLINT1, TBCD, SH3PXD2B, CUL4A, EIF2B5, PTPN12, PPP2R5D, METTL16, DDX20, SIPA1, FTH1, YARS2, EFTUD2, FMNL2, SRFBP1, DYNC1I2, NIFK, KCTD12, PTPRA, TECPR1, RHOG, NCDN, PLOD3, CSRP1, ARMC8, PPL, UNC45A, CLASP2, XRN2, IFRD1, IQGAP2, TBL1Y, KNOP1, OXCT1, SMPDL3B, ACACB, RIOX1, CUL3, IFI16, GIT1, BLVRA, TMEM33, FMNL1, GATAD2B, LAS1L, LUC7L2, PTPRJ, UBE3C, SHC1, TXNRD1, AAK1, TJP2, ZNF326, MRPS34, DDX17, VWA5A, IRF2BPL, MAP7D1, TOM1, BCLAF1, PUM3, BASP1, HNRNPL, ACADVL, GPS1, EXOC8, KRT35, UFM1, SUB1, PTK2B, PPP1R12A, XRN1, VCPIP1, ABCD3, BROX, PITRM1, ARHGAP45, CNDP2, ACTR10, SRC, PRPF6, TUBB6, PARVB, STRN3, LRCH1, CCDC86, SNRNP40, PSPC1, NOP53, KLC1, VPS18, NOP16, RPL31, KRT75, SYNE3, KRT4, PIK3R1, TOE1, TPR, AIFM1, POP1, PKN1, PMM2, NUP35, CWC27, AIMP2, EXOSC3, SNX8, SPATS2, CYFIP2, ASRGL1, ZC3H15, KIF5C, PPP6R3, KTI12, WDR5, NUMA1, GATAD2A, WIPF1, MYEF2, KLHDC4, CSNK2A2, PTCD3, ECPAS, PC, VPS41, RPS28, VPS4B, IPO4, CMPK1, NDUFV2, USP7, CLPTM1, NOP14, XPNPEP1, KRT8, PUS7, GNL1, JUNB, MSH2, ACSL3, PYGL, AGFG1, GET3, PACSIN2, RBM28, SART3, DBNL, RANBP9, RRP1, HIP1, NUP160, PNN

Column: ppat.1008250.s012.xlsx-VENN_DIAGRAM_Fig4D-Common_elements_in_ARS_and_MNV
Genes (145): PLEKHO2, ITGB2, STRN, IFI16, SF3A3, DMXL1, MYO1G, KIF11, FAR1, RANBP1, USO1, MARK2, MAPRE1, ATP1B3, CASP1, TXLNA, RABGAP1, RGPD4, ARFGAP2, KIF5C, KEAP1, HCLS1, EIF5, ANKHD1-EIF4EBP3, SCRIB, HIP1, RPS28, ARHGEF6, JUP, PRRC2C, EPS15, SH3PXD2B, SKAP2, TPR, G3BP2, PDLIM2, NVL, ERBIN, UBXN1, SNX18, COPG1, AIMP2, RHOG, CCDC93, DBNL, CDC5L, IRF2BP2, EPS15L1, INPPL1, RFC4, TMPO, PARVB, ABCB1, GAPVD1, NUP35, ALYREF, FKBP15, TLN2, MVP, ROCK2, CLIP1, KRT76, ALDOC, CSRP1, OSBPL8, SHC1, PTPRJ, ATXN2L, GLG1, LRCH1, NUMA1, EPS8, AURKA, HSPBP1, SNRNP70, ARHGAP17, H1-4, MYO18A, TRADD, NISCH, FMNL2, SART1, PTPRA, EVPLL, MYH10, KLC1, STXBP2, CEP55, STEAP3, HECTD1, RUFY1, BIN2, TRIM28, LARP1, GIT1, EDF1, NOSIP, ROCK1, AP3D1, LRRFIP1, ARHGAP30, MYO5A, SNAP23, EEA1, LRRC47, NUP214, ANKRD17, POLR1C, WAS, CSE1L, RPL31, NONO, IFIT2, PPP2R1A, MTSS1, WIPF1, CANX, PSTPIP1, CNOT1, CYFIP2, CTTNBP2NL, CCDC22, UNC45A, AHNAK, SLC25A12, DLD, AHNAK2, FMNL3, FMR1, DAB2, STRN3, FABP5, ABCF3, EXOC4, CARM1, GCN1, ZC3HAV1, DPYSL2, SPEG, PDS5A, FXR1, EXOC8, NUP50, FBLIM1, SRC

Column: ppat.1008250.s012.xlsx-VENN_DIAGRAM_Fig4D-Elements_only_in_ARS
Genes (627): USP15, RAB31, KRT6A, OTUD4, LGALS9C, AGFG1, SMC1A, MIA3, POM121C, TNS3, CTC1, RNPEP, SRRM1, TPM3, SSU72, RAB3GAP2, SNW1, ABCD3, PDXDC1, ZC3H15, SWAP70, DDX17, HELLS, THRAP3, INTS3, KLHDC4, NDUFV2, KRT1, DUT, GYS1, FTL, FNBP1, CDS2, AHCTF1, ISYNA1, SAE1, CBX5, FKBP3, DNAJB11, BAK1, CFDP1, ANXA4, UBA2, ECPAS, PPP4R1, NAPG, ESYT1, FARSA, PITRM1, CSNK2A2, ETFB, CWC15, NUP85, KRT4, AP2A2, SMARCC1, ABRAXAS2, DOHH, SMYD5, GLRX3, GLS, RAP1B, CUL4A, CPSF1, SAMM50, SPATS2, SERBP1, GRSF1, ACTR10, CLINT1, NUDCD1, PUM3, FMNL1, RSAD2, TMEM214, HEXIM1, SUB1, TAF6L, RRP8, NCDN, POP1, UTP14C, RPL32, NMT2, EIF1, SEC61A2, ANXA6, ELOC, ALOX5AP, KHDRBS1, BANF1, WDHD1, PEX14, SRFBP1, PARP9, G3BP1, LAT2, PRPS2, MAVS, RPL13, NUFIP2, CLIP2, TBL1XR1, CHMP2A, PDS5B, KIF4B, PUS7, PSPC1, NUB1, MYEF2, NHERF1, RPRD1B, DNAJB1, BAZ1B, PPM1B, EIF4E, HSPA9, PAPOLA, MRPS34, TTLL12, RAD50, CAPRIN1, FAM50A, TRIP11, PPL, INTS4, MYADM, GSPT1, POLR1B, SLC16A3, PPM1G, RANBP9, DYNC1I2, ARHGAP45, ACTR1B, KDM1A, PTPRC, MDN1, ELP3, BYSL, LEMD3, YARS2, ATP1A1, KRT35, PMM2, VWA8, HADH, SMPD4, UBE3C, XPNPEP1, CDC73, CYRIB, MAX, PDE4DIP, MRPS2, NOP53, KIF13B, ATXN2, IMMT, PDAP1, NUP153, TMCO1, PRDX6, RAB18, DHX29, ADH5, FAM91A1, USP4, ABI1, AGL, COG7, ATP2B1, SNX8, QDPR, VPS18, ACADVL, SNRNP40, YME1L1, NAP1L4, NCAPH, MAP4, THOP1, EIF2A, NAPB, PSMG1, LAP3, DNAJC8, ZNF326, PTPN23, PMVK, APOOL, CRNKL1, CKAP4, MBNL1, PDIA3, APBB1IP, NUP160, RASA4B, IGBP1, RAVER1, LAS1L, SEC16A, ATP1A3, NCF4, ASRGL1, DHX16, SUN2, PRRC2A, CYC1, KIF2A, MAD1L1, HDGF, KRT8, SQSTM1, PWP1, BRD2, RNF20, ELP2, TPM1, MSH2, GTPBP1, POLD1, UBAP2L, FAM120A, BASP1, BRCC3, KRT17, ACSL3, BCLAF1, PPP4R2, AACS, IQGAP2, CWC22, VPS41, PSME1, YTHDF1, MAPRE2, NAA15, SFPQ, CWF19L1, SIN3A, GATAD2A, GOLGA3, RPAP3, MRPS5, UTP20, RBM28, OXCT1, KIFC1, WNK1, EMC7, SETD3, ANLN, DDX47, ACACB, CTAGE6, CEP170, WDR5, TXNRD1, PNN, DDX20, DIP2B, NASP, CMPK1, VRK2, UBE3A, AKAP10, LIG1, EIF2D, FUBP3, CAB39, TIAL1, DEK, RTN4, SRRM2, WASF2, RRP1, PTPN12, SRSF6, ACOD1, NOP16, SEC23A, FYTTD1, PRPF6, TBC1D4, ZC3HC1, USP7, ARID1A, BRAT1, UBA1, MCMBP, VPS52, COMMD2, FTH1, ZC3H18, HERC4, IFRD1, MIF, RRP9, DAP3, DIAPH1, EIF2B1, NUP93, CCAR1, STING1, PFAS, USP5, EIF2B5, CPEB4, KRT5, KIF23, ERP29, DNTTIP2, ARMC8, RPS15, MOCS3, GSTO1, LSM14A, CCDC9, XPO4, METTL16, IARS2, LMNB2, SART3, CLASP2, DENR, GDI1, ARL8A, ARFIP1, METAP1, MTA3, CUX1, CSNK2A3, TRIM32, TRMT1, MMS19, KTN1, HP1BP3, PDLIM5, KHSRP, TWF2, PTBP3, GCLM, SMAD2, LUC7L2, PACSIN2, ATL3, HGS, BRIX1, SNX6, POGZ, WIZ, TCERG1, PDCD5, ESYT2, EFTUD2, AMPD2, CCAR2, KLC4, UBAP2, TRIM25, RPL7L1, SPTBN4, RPS6KA1, VCP, RIOX2, EHD3, ELAC2, DDI2, CD2AP, AIFM1, SUPT5H, H1-2, PDHX, FBXO3, FUS, VPS13C, RPL4, SMPDL3B, EIF2B3, AGPS, CEP290, SRI, YLPM1, NAA50, USP19, GPT, PMPCA, TES, PGLS, DDX1, PRKRA, RBM19, RMDN3, PKN1, DIS3, RPL19, ITGA5, ERLIN1, GAK, GRK2, EXOSC3, PIK3AP1, CCDC86, IPO4, AIP, PAPOLB, DNAJB12, HELZ2, FAF2, GATAD2B, KRT71, IMPDH1, GPATCH4, CTPS2, RANBP3, NEMF, USP47, UMPS, COG6, BTK, KRT75, STAM2, NOL8, STX4, CDKN2AIP, EWSR1, TSR1, MAN2A1, IRF2BPL, PFKL, DKC1, CIAO1, NOP14, MYO5B, NT5C2, PPP2R5D, XRN1, SBNO1, RRBP1, SIPA1, VCL, SMARCC2, STX8, UTP15, ARHGEF1, MMUT, ZFYVE26, PPP1R8, GET3, NIFK, NELFB, SRPK1, ATG5, METAP2, ATP6V1E1, CISD2, RRS1, INCENP, CUL3, CDV3, YTHDC1, QKI, MRPL23, SRGAP2, SRRT, NHP2, CBX3, CSTB, GOLGA5, UBE2V1, SNTB2, GBP6, TUBB6, RABEP1, NEK9, ACIN1, CTNND1, AAK1, TBCD, THOC5, PPP6R3, PPP1R7, UTP3, ATRX, DNAJC9, FIP1L1, FTSJ3, LONP1, CIAO2B, PRPF40A, SRPRA, CWC27, LARP7, PPP1R9B, CRLF3, VCPIP1, GFM1, NDC1, ATP13A1, FRYL, PTK2B, PLOD3, NPLOC4, IKBKG, TOE1, PTCD3, VPS16, CHAF1A, SNX3, KTI12, GOLGA6L10, CCDC88A, DIDO1, TUBB2B, PNKP, LMNA, KRT13, HYOU1, NOB1, OPA1, PNP, PPFIA1, VWA5A, SLC25A1, PAF1, WDR81, TUBB2A, AGO2, SNAP47, DNAJC2, TOM1, JUNB, ZPR1, TFRC, DDX46, ERLIN2, SYNE3, PPP1R12A, HMGCL, TMEM33, NUBP1, LARP4B, CNDP2, REXO4, PC, GPS1, UNC119, EIF4E2, BAG2, PYGL, NIPBL, UBE2I, MAP7D1, NPEPPS, HUWE1, CHERP, RBM17, COMT, BLVRA, CHD1L, TJP2, HNRNPL, UBTF, MRPL1, RAB3GAP1, NMT1, PPAN, MKI67, DGKZ, TRMT6, DDX27, CSTF2, CAMK1, COLGALT1, ATP6V1G1, CRKL, EXOSC2, PIK3R1, UFM1, RPS19BP1, BROX, PDE12, FYB1, RIOX1, CHORDC1, DHX38, RAC1, CLPTM1, ECHS1, SLC1A5, TNPO3, NUP37, UPF2, TWF1, KNOP1, CHD3, MORC3, AP1M1, SF1, POLR2C, KLC2, ARHGEF10L, KCTD12, AKAP8, SMG9, KIF5B, XRN2, MCM4, GNL1, DDX51, RENBP, TECPR1, TSLIG3B, POLR2A, NFKB1, BCL2L2-PABPN1, WAPL, ATIC, PAK2, ARMC6, BICD2, NMD3, TRA2B, TBL1Y, VPS4B, NCKAP1

Column: ppat.1008250.s012.xlsx-VENN_DIAGRAM_Fig4D-Elements_only_in_MNV
Genes (228): VASP, COPS4, SRSF5, ARF5, WASHC1, SBDS, SMC2, ABR, DDX18, SNRPB2, CNOT9, RPL10, GNAS, NARS1, LTN1, RAI14, WDR91, ELMO1, HADHA, HEATR1, DOCK11, MTHFD1L, EIF3A, DGKH, PURB, FKBP4, ARPC5, MCM6, AP3S1, RPLP1, EIF4G1, ENDOG, RPS9, CYFIP1, RAB5A, BSG, HINT1, PSMA3, GEMIN5, RPS12, ILF3, HSPA4L, ARF6, PAG1, EEF1B2, BST2, RBMX, SF3B1, COPS8, SMCHD1, PRPF31, EPB41L1, RPS17, FLNA, RPL6, POLR2E, TUFM, KPNA6, PIP5K1A, YWHAQ, BAG6, DYNC1LI2, USP9X, MYO10, EXOC5, CCT6B, CAD, FARP1, EIF6, MYO1D, MYBBP1A, WASHC5, AP3B1, PRMT5, RPL7, DNAJC13, CAND1, SSRP1, TRIOBP, VPS37B, PHACTR4, CHCHD3, ARCN1, ADD1, BLMH, HYCC1, H2BC5, HADHB, EIF3CL, RPL28, ATP5F1C, AGAP3, RPS23, ACADM, EPB41L5, PLEKHO1, CNBP, AP1B1, RBM3, HSD17B10, EIF3M, ANXA3, LSG1, TBK1, SIGLEC1, SUPT16H, GSTP1, VPS50, MYO1C, PLEC, KPNA1, AFDN, CUL1, RAB7A, MINK1, NOSTRIN, NUP205, PRKAR1A, PSMC3, RSU1, PGAM5, RPS10, MTOR, DAAM1, PSMC4, FASN, SNRNP200, FLNC, TUBA4A, PEAK1, AP2B1, INPP5D, EIF2S2, SEC31A, ACACA, DYNC1H1, MYL6, CKAP5, GOT2, MOV10, ELP1, ACOT8, LRCH3, MSTO1, ACP1, IPO5, PLK1, DOCK9, XPO1, BIRC6, GPHN, SNX27, MDH2, ADSL, GNA13, TOP1, NOP2, IGF2BP2, PPP1R12C, LUZP1, VAPA, RPL22L1, PI4KA, DUSP3, CARD9, EIF2B4, SKIC3, DLST, CENPV, TRIP12, PSMD5, DDX39B, ANXA5, RBMXL1, DIP2C, MYO9B, RPL34, MYH11, RPL18, TLN1, VPS37C, DNAJB6, ARPC1B, SRP72, SNRPA1, TAX1BP1, RBM25, CAT, RPLP0, DCTN1, RPL18A, IDE, LASP1, RPL7A, SRSF1, MYH9, SRPRB, GLUD2, NUP133, DNAJA1, FLNB, PSMD6, CPNE1, RNF213, ACTR2, IPO7, EIF3K, CLUH, TGM1, TNPO1, WDR77, EXOC2, MAP4K4, RPS5, DOCK2, GMIP, PDE8A, DSP, TPRN, RPS6, WDR36, PURA, CORO7, RPS26, MTDH, ARHGEF11, PSMB1, PNO1

Column: ppat.1008250.s011.xlsx-B_SGs_MNV-Human_gene_Symbol
Caption: changes of MS peak areas of immunoprecipitated proteins compared to the respective IgG antibody (**S1 Table**)  List of G3BP1 interactome identified by Mass spectrometry analysis in BV2 cells.List of the proteins for the 3 biological replicates from arsenite-treated cells (A) and from MNV-infected cells (B). The filter criteria applied is ≥1 Log2-fold changes of average MS peak areas of respective proteins of the immunoprecipitation over the respective IgG antibody.(XLSX)  Click here for additional data file
Genes (371): PURB, MOV10, EEA1, RBM3, AFDN, GNA13, COPS8, CNOT9, SBDS, AIMP2, RPL7A, DNAJB6, EIF3C, PSMC3, RPL6, NUMA1, G3BP2, ELMO1, CNOT1, CCDC93, NISCH, CTTNBP2NL, TRADD, FAR1, FXR1, WDR91, GAPVD1, ENDOG, ZC3HAV1, ANKRD17, ERBIN, SMCHD1, PSMB1, BIN2, PPP1R12C, DLD, PAG1, ANKHD1, WDR36, ADSL, MAPRE1, HADHA, GNAS, ALDOC, MYH10, RNF213, MYH9, ACACA, MARK2, CEP55, CPNE1, RPL18A, NOP2, CAT, VAPA, EXOC8, BAG6, SKIC3, RABGAP1, ARF6, TPR, MVP, PGAM5, TMPO, AP3B1, RUFY1, RPL22L1, FMR1, EPB41L1, SNX27, RHOG, PSTPIP1, XPO1, TLN2, VPS37B, DMXL1, DYNC1H1, SSRP1, CNBP, SNX18, MYO10, RPS17, IDE, PTPRA, STRN3, RAB5A, EIF3K, RBMX, NUP50, GIT1, DOCK2, SLC25A12, FABP5, PDS5A, NONO, LARP1, TOP1, CENPV, DPYSL2, RAI14, FLNC, OSBPL8, MTHFD1L, NOSTRIN, RPL18, MSTO1, SCRIB, RANBP2, AGAP3, DNAJC13, EXOC5, CARM1, SNRNP70, CDC5L, HSD17B10, POLR1C, TLN1, MDH2, SRC, HIP1, FLNB, PI4KA, NUP133, PPP2R1A, SNRPA1, MYH11, RSU1, WDR77, PLEKHO2, BLMH, ADD1, RPS10, MTDH, ROCK2, SIGLEC1, ARHGEF6, HEATR1, MYO1D, JUP, NARS1, SF3B1, TUFM, RPL31, DAB2, SMC2, HADHB, ATP1B3, ELP1, SRSF1, CAND1, IFIT2, IGF2BP2, AURKA, ROCK1, CYFIP2, IRF2BP2, HECTD1, EXOC2, USP9X, SF3A3, MYO1G, MTSS1, SNRNP200, KIF5C, EXOC4, STXBP2, DUSP3, PSMD5, STRN, DGKH, CASP1, RPL28, UNC45A, PRPF31, TNPO1, SNRPB2, H2BC14, CCDC22, FKBP15, ARHGAP17, FMNL3, MYBBP1A, KPNA1, ALYREF, MYO18A, LTN1, AP3S1, YWHAQ, LASP1, SEPTIN9, ANXA3, EPS15L1, ABR, CLIP1, DOCK9, KPNA6, NUP35, ABCF3, EPS8, RBM25, TPRN, VASP, DDX39B, RPL10, IPO5, LRRC47, LUZP1, GEMIN5, SEC31A, USO1, PARVB, CANX, PIP5K1A, AP1B1, RPS28, RBMXL1, MNDA, POLR2E, GOT2, RPS26, DYNC1LI2, IPO7, MYO9B, RPLP1, AHNAK2, ACADM, RPS5, RPS9, RANBP1, FMNL2, DBNL, MTOR, CKAP5, AP3D1, ARCN1, COPS4, SRPRB, FARP1, ARPC1B, FASN, VPS50, EIF3M, RPS12, PSMC4, GSTP1, PHACTR4, PLEKHO1, PRMT5, SH3PXD2B, ARPC5, CAD, RAB7A, EPB41L5, FKBP4, EPS15, ATXN2L, PRKAR1A, STEAP3, RPL7, PLEC, ACTR2, HCLS1, HYCC1, SRP72, DSP, CORO7, HNRNPUL2, PRRC2C, TBK1, MACF1, PTPRJ, EIF5, ACOT8, ACP1, PLK1, VPS37C, RPS23, DIP2C, EEF1B2, EDF1, DNAJA1, PDE8A, WASHC5, DOCK11, PNO1, PSMD6, RPL34, ANXA5, CUL1, NOSIP, MYL6, SKAP2, RFC4, KLC1, GLUD1, DLST, SRSF5, CHCHD3, HINT1, MYO1C, ARHGEF11, TUBA4A, GCN1, CSE1L, NUP214, SPEG, WASHC1, TRIM28, ARF5, PSMA3, EIF4G1, NUP205, TAX1BP1, TRIP12, LRCH1, AHNAK, MCM6, KEAP1, RPS6, LSG1, HSPBP1, DCTN1, LRCH3, ITGB2, FBLIM1, SART1, PEAK1, PDLIM2, WIPF1, ARHGAP30, FLNA, CLUH, MYO5A, H1-4, KIF11, CYFIP1, DAAM1, UBXN1, INPP5D, AP2B1, HSPA4L, TRIOBP, EIF2B4, BST2, WAS, ARFGAP2, INPPL1, RPLP0, EIF3A, ILF3, SHC1, CSRP1, COPG1, BSG, MAP4K4, DDX18, TGM1, CARD9, EIF2S2, GMIP, SNAP23, EIF6, PURA, MINK1, BIRC6, LRRFIP1, ATP5F1C, CCT6B, GPHN, GLG1, NVL
